Paper: PMC3214848
Source: Rummagene, which extracts columns of genes from supplementary tables. Genes are given as human symbols even where the study used another organism, and not in the table's order.

Column: 2040-2392-2-17.nxml--Gene
Caption: a departure from HWE and allele frequencies were similar between samples (Table 1). Table **2**  Reproducibility indexes (RIs) in children with autism, in males and in femalesMARK1SLC25A12ATP2B2PITX1GRIK2HOXA1CNTNAP2EN2ITGB3JARID2
Genes (10): EN2, CNTNAP2, PITX1, ITGB3, MARK1, JARID2, SLC25A12, ATP2B2, HOXA1, GRIK2
